Gene lists read by software from the paper's tables and supplementary files (Rummagene). Names were converted to human gene symbols, whatever the organism studied; row order is not kept.

Genes (47): ABCC1, AEBP2, ANLN, ATG13, ATRX, BCAS3, C2CD5, CDC23, CDCA3, CDK13, CHAMP1, CHD9, CIC, CNOT12, CTCF, DCP1A, EIF4G1, ELF4, FKBP15, HELZ, INAVA, IRS2, KDM2A, LARP4B, LUZP1, MAP4, MAVS, MKI67, MLLT6, MTUS1, MYBBP1A, NCAPG, NCK1, NUMA1, NUP153, PALLD, PKN2, PLEKHG3, PRPF40A, RB1, RIF1, RRP1B, RSL1D1, SRSF6, TMPO, TSLIG2, ZNF318
Column: pnas.2412990122.sd03.xlsx-Fig_S4E-Overlapping_type_I_IFN-reduced_phosphoproteins

Genes (53): ACACA, ADD1, AFF1, ARHGAP5, ATP2B1, C19orf47, CAVIN1, CDK12, CHD4, CRTC1, CRTC3, CTNND1, DDX39A, DDX54, DENND4C, DENND5A, DNTTIP2, EDC4, EFTUD2, ERF, ESYT2, FERMT2, HDAC1, HGSNAT, HNRNPM, HUWE1, KRI1, MAP1B, MAP1S, NIBAN2, NOP53, PHACTR4, PLCB3, PNN, RALGAPB, RAPH1, RFC1, RPLP0, RPRD1B, RSF1, SHROOM3, SMARCAD1, TANC1, TBC1D17, TNS3, TOP2B, TP53BP1, TRA2B, TSC2, UBE2O, USP54, WDR62, WRAP53
Column: pnas.2412990122.sd03.xlsx-Fig_S4E-Unnamed_1

Genes (37): AGFG1, ASXL2, ATXN2, BCLAF1, BRD8, CBX6, CEP170, CLIP1, CNN3, EML4, FAM76B, FOXK2, FXR2, GALNT7, HP1BP3, ILF3, KANK2, LIMCH1, NDUFV3, NUP133, PTDSS1, RAD18, REPS1, SCAF1, SF3B1, SIPA1L1, SRRM1, SRRM2, STK39, SUDS3, TBC1D10B, THRAP3, TRIP12, WASL, WEE1, ZC3H18, ZNF638
Column: pnas.2412990122.sd03.xlsx-Fig_S4E-Unnamed_2

Genes (49): ACIN1, AFDN, AKAP12, AKAP13, AKIRIN2, ARHGEF28, CHD3, EGFR, EPHA2, FCHO2, FOXK1, GARRE1, GATAD2A, HDGFL2, HNRNPK, KANSL3, KDM1A, MAP7, MCM3AP, MICALL1, MLPH, MPRIP, NAB2, NEDD4L, NFATC2IP, NHSL3, NMD3, NOP2, NUCLEOLIN, PATL1, POM121, PRRC2A, PRRC2B, PRRC2C, RAI14, SNRPA1, SOS1, SPAG9, SPTBN1, STIM1, TBC1D14, TBC1D4, TMEM51, TP53BP2, TRIM33, ULK1, WNK1, ZNF219, ZNF609
Column: pnas.2412990122.sd03.xlsx-Fig_S4E-Unnamed_3

Genes (102): ANKHD1, AP3D1, ARHGDIA, ARHGEF11, ARID3A, AXIN1, BICC1, BLTP3B, BRF1, CAV2, CCDC43, CCNK, CEBPZ, DAXX, DDX24, DIDO1, DLG1, DPYSL2, EEF1D, EIF2S2, EIF3J, EP400, EPN1, ESF1, FAM174C, FNBP1L, FTH1, GOLGA4, GPBP1, GTF2I, GTF3C1, HERC2, HMGN1, INO80, JUP, KAT6A, KLF13, KMT2A, KMT2B, KMT2D, LARP1, LSM14A, MARCKS, MCM10, MFAP1, MICAL3, MIS18BP1, MYCBP2, MYO9B, NAP1L4, NFRKB, NOSIP, NRBP1, NUSAP1, OSBP, PABIR1, PARN, PBK, PDHA1, PHF6, PHLDB1, PKP2, PMS2, POLR3E, PPP1R9A, PRPF38B, RAB3GAP1, RBM5, RBM6, RBMX, RETREG2, RICTOR, RRP12, SACK1G, SACS, SAFB2, SAP30, SASH1, SF3A1, SLC3A2, SLC4A1AP, SLTM, SMG9, SPEN, SRSF1, SSH3, SUGP2, SUPT6H, TAOK3, TCF7L2, TGS1, THOC2, TMX1, TRIM28, USO1, USP20, UTP3, VAMP4, VPS51, WASHC2C, ZC3H13, ZKSCAN8
Column: pnas.2412990122.sd03.xlsx-Fig_S4E-Unnamed_4

Genes (157): AAAS, AKR1B1, AKR1B10, AKR1C1, AKR1C3, ALDH1A1, ALS2, ANAPC1, ARFGEF2, ARHGEF1, ATAD2, ATG16L1, BAG6, BANF1, BAZ2A, BBX, BCR, BIRC6, BMS1, BPTF, CAMSAP1, CAPRIN1, CBX4, CCDC9, CCNH, CCNL1, CDK11B, CEP112, CHD8, CLK2, CNKSR2, CNOT4, COASY, CRK, CUX1, CYB5B, DCP1B, DDX46, DGCR8, DKC1, DNMBP, DSP, EP300, EPB41L4A, ERCC6L, ERRFI1, ESCO2, EZH2, F11R, FAM114A2, FANCD2, FLNA, GATAD2B, GIGYF1, GIT1, GON4L, H1-3, HACD3, HDAC4, HERC1, HNRNPA1, HNRNPH3, HTATSF1, INF2, IRF2BP1, IRS1, KCTD1, KCTD15, KHDC4, KIF13B, KIF18B, LIG1, LPP, LRRC47, MAGED2, MAP3K11, MAP3K21, MBD1, MCM2, MCM4, MCM6, MCRS1, MIA2, MSL3, NCKAP5L, NCOR1, NCOR2, NOB1, NUP107, NUP214, PABIR2, PARVA, PCBP1, PDE4D, PHC1, PHLDB2, PIAS1, PLEKHA6, PPFIBP2, PPIL4, PPIP5K2, PPP1R10, PPP1R12A, PRKACG, PROSER2, PRR12, PSMC4, PTPN12, PTPN13, PUM1, PXN, R3HDM1, RAD23A, RAD51AP1, RAI1, RANBP2, RANGAP1, RAPGEF1, RBM14, RBM22, RBM33, RBMS2, RC3H1, RELCH, RETREG3, RING1, RNF113A, SAFB, SAP30BP, SCRIB, SDAD1, SENP3, SH3RF1, SHKBP1, SHROOM1, SLX4, SQSTM1, SRPK2, STAU1, STRAP, STRN3, TACC2, TAF15, TOE1, TPT1, TSC1, TTK, UBA2, UBR5, USP11, VIM, WAC, WASHC2A, WDHD1, ZBTB21, ZFP36L2, ZNF830
Column: pnas.2412990122.sd03.xlsx-Fig_S4E-Unnamed_5

Genes (137): ADNP, AKAP9, ANKIB1, ANKLE2, ANKRD17, ARHGAP39, ARHGEF16, ATP7A, BAG3, BAP1, BAZ1A, BCAR3, BCLAF3, BRAF, CAMK2D, CANX, CAP1, CASKIN2, CAVIN2, CCDC86, CD2AP, CDCA5, CEP55, CHAF1A, CPEB4, CPSF7, DDX21, DDX42, DOCK5, DOCK7, DTL, EIF3B, EIF4B, EPB41L1, EPS8, ERBB2, ERC1, FGD6, FHIP1B, FNBP1, GDAP1, GNL1, GSE1, HCFC1, HLA-A, HMGA1, HNRNPC, HNRNPLL, IRF2BP2, IWS1, KIF23, KIF4A, KIFC3, LARP7, LMNA, LRRFIP1, LRWD1, MAP7D1, MAP7D3, MED1, MEPCE, MTCL1, NAA10, NACA, NAPRT, NBAS, NCOA7, NEDD9, NIPBL, NOLC1, NOP56, NOP58, NUCKS1, NUP93, OSBPL1A, PACS2, PAICS, PAK4, PARD3B, PCIF1, PDE4B, PDLIM5, PLEC, POLR2A, PPFIA1, PPP1R14A, PTK2, RABL6, RALGAPA1, RB1CC1, RBL2, RBM15B, RBM26, RBM34, RERE, RFFL, RSPO3, SART1, SEPTIN9, SF1, SF3B2, SH3BP5L, SHB, SIRT6, SLC38A1, SMARCC2, SRPK1, SRSF2, SSB, SZRD1, TCOF1, TFIP11, TJP2, TNRC18, TNRC6B, TOP2A, TOR4A, TPD52L2, TRIP10, UPF1, UPF3B, USP32, USP39, VPS54, WDR20, WDR33, WDR44, WIZ, WWC1, YBX3, YTHDC2, ZBTB7A, ZCCHC8, ZNF106, ZNF526, ZNF687, ZNF787
Column: pnas.2412990122.sd03.xlsx-Fig_S4E-Unnamed_6

Genes (107): ABL1, ABL2, ANKHD1, ANKRD17, ATG16L1, BCAR3, BCL3, BRCA1, BRD1, BRD4, CANX, CAPRIN1, CEP170B, CIC, CREBBP, CTDSPL2, CTTN, CUL4B, DBN1, DLGAP4, DOT1L, DSP, EGFR, EP300, EP400, ERBB2, EZH2, FTH1, GPI, GPRC5B, GSK3A, GSK3B, GTF2I, HDAC1, HDAC4, HDLBP, HIRIP3, HMGA1, HNRNPH1, HNRNPK, HSPA1A, HSPB1, HUWE1, IL6ST, IRF2BP1, IRS1, IRS2, ITGAV, IWS1, KIF24, KLF10, LATS1, MAP3K11, MAP7D1, MAP7D3, MAVS, MBD1, MED14, MID1, MSL3, MTUS1, MYC, MYO1E, NAA10, NMD3, NUP153, NUP214, OSMR, PAK2, PCBP2, PDE4D, PDLIM1, PIAS1, PKM, POU2F1, PRKAR2A, PROSER2, PTK2, RAD18, RAF1, RB1, RING1, RPS6KB1, SH2D3A, SHB, SMARCC2, SOS1, SPECC1, SPTAN1, SPTBN1, SQSTM1, STAT3, STAT5B, STAU1, TACC1, TK1, TP53BP2, TRIM28, TSC1, U2AF2, UBR4, UNK, UPF3B, USP39, VIRMA, WDR20, YAP1
Column: pnas.2412990122.sd03.xlsx-Fig_S4F-IFN-changed_phosphoproteins

Genes (62): AFF1, ANKIB1, ARHGAP29, BAZ1A, BAZ2A, BBX, CAMK2D, CAVIN2, CBX4, CCDC9, CCNYL1, CDKL5, DENND5A, ELF1, ELF4, FASN, GPBP1, HELB, IRF2BPL, KIAA1671, LBH, LPIN2, MASTL, MBP, NBN, NCOA7, NEDD9, NRBP1, OGFR, PARD3, PARP12, PARP4, PATL1, PDE4B, PFKFB3, PHACTR4, POLA2, PSME2, RBBP6, RBMS2, RHBDF2, RICTOR, RSPO3, SAMHD1, SEMA4B, SLC30A1, SP100, SP110, SPATS2L, STK3, TANC1, TCF7L2, TJP1, TMEM51, TMX1, TRAFD1, USP42, ZC3H12A, ZC3HAV1, ZFHX3, ZFP36L2, ZNRF2
Column: pnas.2412990122.sd03.xlsx-Fig_S4F-Unnamed_1

Genes (9): CD2AP, DTX3L, LIMA1, MYCBP2, OTUD4, PML, PTK2B, STAT1, STAT4
Column: pnas.2412990122.sd03.xlsx-Fig_S4F-Unnamed_2

Genes (29): AAK1, BCR, CD44, CFL1, CTCF, CUX1, DAXX, DNMT1, EML4, ERBIN, FLYWCH1, GAPDH, HLA-A, ITGB1, LRRFIP1, MAPK3, MET, NAB2, NF1, NFAT5, NR3C1, PHF6, PTPN13, RAVER1, SETD2, SLTM, SOCS6, VIM, ZMYM2
Column: pnas.2412990122.sd03.xlsx-Fig_S4F-Unnamed_3

Genes (1101): AAAS, ABCC1, ABCC2, ABCC3, ABCC4, ABCF1, ACACA, ACD, ACIN1, ACLY, ADAM9, ADCY6, ADD1, ADD2, ADNP, ADRM1, ADSL, AEBP2, AFAP1, AFDN, AFF4, AGFG1, AHCTF1, AHNAK, AHNAK2, AJUBA, AKAP10, AKAP11, AKAP12, AKAP13, AKAP9, AKIRIN2, AKR1B1, AKR1B10, AKR1C1, AKR1C3, AKT1S1, ALDH1A1, ALG3, ALKBH5, ALS2, ANAPC1, ANAPC2, ANKLE2, ANKS1A, ANLN, ANTXR1, ANXA1, ANXA2, AP2B1, AP3D1, APC, ARAF, AREL1, ARFGAP1, ARFGAP2, ARFGEF2, ARFIP1, ARHGAP1, ARHGAP12, ARHGAP17, ARHGAP21, ARHGAP23, ARHGAP39, ARHGAP5, ARHGDIA, ARHGEF1, ARHGEF10, ARHGEF11, ARHGEF12, ARHGEF16, ARHGEF18, ARHGEF26, ARHGEF28, ARID1A, ARID3A, ARK2N, ARL6IP4, ASAP1, ASH1L, ASXL2, ATAD2, ATF7, ATG13, ATG2B, ATN1, ATP11C, ATP13A3, ATP2B1, ATP7A, ATRX, ATXN1, ATXN2, ATXN2L, AXIN1, BACC1, BAD, BAG3, BAG6, BAIAP2L1, BANF1, BAP1, BASP1, BAZ1B, BCAS3, BCKDHA, BCL2L12, BCL9, BCLAF1, BCLAF3, BCOR, BICC1, BICRA, BIRC6, BLTP3B, BMP2K, BMS1, BOD1L1, BPTF, BRAF, BRD2, BRD8, BRD9, BRF1, BUB1, BUD13, C19orf33, C19orf47, C2CD3, C2CD5, C9orf78, CAAP1, CABLES2, CAD, CALD1, CAMSAP1, CAMSAP2, CAP1, CAPZA2, CARHSP1, CARMIL1, CARS1, CASC3, CASKIN2, CAV2, CAVIN1, CBX6, CBX8, CCDC43, CCDC6, CCDC86, CCDC88A, CCNH, CCNK, CCNL1, CCNL2, CDC23, CDC25C, CDC42EP4, CDC5L, CDCA3, CDCA5, CDK1, CDK11B, CDK12, CDK13, CDK17, CDK5RAP2, CDV3, CDYL, CEBPZ, CENPB, CENPC, CEP112, CEP131, CEP170, CEP192, CEP55, CETN2, CHAF1A, CHAF1B, CHAMP1, CHD3, CHD4, CHD8, CHD9, CHLSN, CIT, CLASP1, CLASP2, CLIP1, CLK2, CLK3, CLMN, CLSPN, CNKSR2, CNN3, CNNM3, CNOT12, CNOT2, CNOT4, COASY, COIL, COPA, CPEB4, CPSF7, CRAMP1, CRK, CRTC1, CRTC2, CRTC3, CRYBG3, CSNK1D, CTNND1, CTPS1, CTR9, CTTNBP2NL, CWC22, CYB5B, DAP, DBNL, DCAF1, DCLRE1C, DCP1A, DCP1B, DCTPP1, DDX21, DDX24, DDX39A, DDX3X, DDX42, DDX46, DDX50, DDX54, DDX55, DDX59, DEK, DENND4A, DENND4C, DENR, DGCR8, DHX29, DIDO1, DKC1, DLG1, DLG5, DMTN, DMXL1, DNM1, DNMBP, DNTTIP2, DOCK5, DOCK7, DPYSL2, DRC8, DST, DTL, DVL3, DYNC1LI1, EDC3, EDC4, EEF1D, EEF2K, EFTUD2, EHBP1, EHBP1L1, EHMT2, EIF2S2, EIF3A, EIF3B, EIF3CL, EIF3G, EIF3J, EIF4B, EIF4EBP1, EIF4ENIF1, EIF4G1, EIF4G3, EIF5B, EML3, EMSY, EPB41L1, EPB41L2, EPB41L4A, EPHA2, EPN1, EPS15, EPS15L1, EPS8, EPS8L2, ERC1, ERCC6, ERCC6L, ERF, ERRFI1, ESCO2, ESF1, ESYT1, ESYT2, EVL, EXOC4, F11R, FAM114A2, FAM117B, FAM174C, FAM193A, FAM76B, FANCD2, FARP2, FBRS, FBXO38, FCHO2, FERMT2, FGD1, FGD6, FHIP1B, FHOD1, FIP1L1, FKBP15, FLCN, FLII, FLNA, FLNB, FMNL1, FNBP1, FNBP1L, FNBP4, FNDC3B, FOSL2, FOXK1, FOXK2, FTSJ3, FXR2, FYRD1, G3BP2, GALNT7, GARRE1, GAS2L1, GATAD2A, GATAD2B, GBF1, GCLC, GDAP1, GFPT1, GFPT2, GIGYF1, GIGYF2, GIT1, GNL1, GOLGA4, GON4L, GPALPP1, GPATCH8, GPN1, GPRC5C, GPRIN1, GPRIN2, GRAMD1A, GRB10, GRB7, GRIPAP1, GSE1, GSS, GTF3C1, GTSE1, H1-3, H1-4, H1-5, HACD3, HASPIN, HAUS6, HBS1L, HCFC1, HDGFL2, HECTD1, HELZ, HERC1, HERC2, HGSNAT, HMGN1, HNRNPA1, HNRNPC, HNRNPF, HNRNPH3, HNRNPLL, HNRNPM, HP1BP3, HPS5, HSPBP1, HTATSF1, HTT, IBTK, IFT38, ILF3, INAVA, INCENP, INF2, INO80, IQSEC1, IRF2BP2, ITPRID2, ITSN2, JADE1, JCAD, JMJD1C, JPT1, JPT2, JUND, JUP, KANK1, KANK2, KANSL1, KANSL3, KAT6A, KAT7, KCMF1, KCTD1, KCTD15, KDM1A, KDM2A, KHDC4, KIDINS220, KIF13A, KIF13B, KIF18B, KIF1B, KIF20B, KIF23, KIF4A, KIFBP, KIFC3, KIRREL1, KLC1, KLC4, KLF13, KLHDC4, KMT2A, KMT2B, KMT2D, KRI1, KRT10, KSR1, KTN1, LARP1, LARP4, LARP4B, LARP6, LARP7, LCOR, LIG1, LIMCH1, LIMD1, LIMK1, LIN37, LMNA, LMNB1, LMNB2, LMO7, LPP, LRCH4, LRP6, LRRC47, LRRFIP2, LRWD1, LSM11, LSM14A, LSR, LUC7L, LUZP1, MACF1, MAF1, MAGED2, MAGI3, MAP1A, MAP1B, MAP1S, MAP3K2, MAP3K20, MAP3K21, MAP3K4, MAP3K7, MAP3K9, MAP4, MAP7, MARCKS, MARCKSL1, MARK3, MAST2, MATR3, MCM10, MCM2, MCM3, MCM3AP, MCM4, MCM6, MCRIP1, MCRS1, MED1, MED19, MEF2A, MEF2D, MEPCE, MFAP1, MGA, MIA2, MICAL3, MICALL1, MICALL2, MIDEAS, MINK1, MIS18BP1, MISP, MKI67, MLLT6, MLPH, MOCS2, MPDZ, MPHOSPH8, MPRIP, MRTFA, MRTFB, MSANTD3, MTCL1, MTDH, MTFR1, MTMR10, MTMR3, MTSS2, MYBBP1A, MYL12A, MYLK, MYO15B, MYO9A, MYO9B, MYOF, NACA, NAP1L1, NAP1L4, NAPRT, NAV1, NAV3, NBAS, NBEAL2, NCAPG, NCK1, NCKAP5L, NCOA3, NCOA6, NCOR1, NCOR2, NDRG1, NDRG3, NDUFV3, NEDD4L, NELFE, NFATC2IP, NFIC, NFIL3, NFRKB, NFX1, NHERF1, NHS, NHSL1, NHSL3, NIBAN2, NIFK, NIPBL, NOB1, NOLC1, NOP2, NOP53, NOP56, NOP58, NOSIP, NRCAM, NSD1, NSD2, NSD3, NSFL1C, NSRP1, NSUN2, NSUN5, NUCKS1, NUCLEOLIN, NUFIP2, NUMA1, NUMBL, NUP107, NUP133, NUP188, NUP210, NUP35, NUP88, NUP93, NUP98, NUSAP1, ORC1, ORC2, OSBP, OSBPL11, OSBPL1A, OSBPL3, OSBPL8, PABIR1, PABIR2, PACS1, PACS2, PACSIN3, PAICS, PAK4, PALB2, PALLD, PANK2, PARD3B, PARN, PARVA, PATJ, PBK, PBRM1, PCBP1, PCDH9, PCF11, PCIF1, PCLO, PCM1, PCNP, PCNX3, PCYT1A, PDCD4, PDE1C, PDHA1, PDLIM2, PDLIM5, PDS5B, PEA15, PEAK1, PELP1, PFDN5, PFKFB2, PHACTR2, PHC1, PHC3, PHF10, PHF12, PHF2, PHF23, PHIP, PHKA2, PHLDB1, PHLDB2, PHRF1, PI4K2A, PI4KA, PI4KB, PIKFYVE, PIMREG, PKN1, PKN2, PKP2, PKP4, PLCB3, PLCD3, PLCE1, PLCH1, PLEC, PLEKHA3, PLEKHA5, PLEKHA6, PLEKHA7, PLEKHG2, PLEKHG3, PLEKHM3, PMS2, PNISR, PNKP, PNN, POGZ, POLDIP3, POLR1F, POLR1G, POLR2A, POLR3E, POM121, POM121C, PPFIA1, PPFIBP1, PPFIBP2, PPHLN1, PPIG, PPIL4, PPIP5K2, PPP1R10, PPP1R11, PPP1R12A, PPP1R13L, PPP1R14A, PPP1R18, PPP1R35, PPP1R3D, PPP1R9A, PPP4R2, PPP4R3A, PPP6R1, PRAG1, PRCC, PRDM2, PRKAB2, PRKACG, PRKRA, PRP4K, PRPF3, PRPF31, PRPF38B, PRPF40A, PRPF40B, PRR12, PRR5, PRRC2A, PRRC2B, PRRC2C, PSIP1, PSMA5, PSMC4, PSMF1, PTDSS1, PTOV1, PTPN12, PTPN23, PTTG1, PUM1, PUM2, PXN, R3HDM1, R3HDM2, RAB11FIP1, RAB11FIP5, RAB12, RAB3GAP1, RABEP1, RABGAP1, RABL6, RAD23A, RAD51AP1, RAI1, RAI14, RALBP1, RALGAPA1, RALGAPB, RALGPS2, RANBP1, RANBP2, RANBP3, RANGAP1, RAPGEF1, RAPGEF2, RAPH1, RB1CC1, RBBP8, RBL1, RBL2, RBM12, RBM12B, RBM14, RBM15, RBM15B, RBM22, RBM25, RBM26, RBM33, RBM34, RBM39, RBM5, RBM6, RBMX, RC3H1, RCC1, RECQL5, RELCH, REPS1, RERE, RETREG2, RETREG3, RFC1, RFFL, RFX7, RGS3, RHBDF1, RIF1, RIN1, RIOK2, RNF113A, RNF169, RNF20, RNPC3, RPL23A, RPL24, RPL4, RPLP0, RPLP2, RPP38, RPRD1B, RPRD2, RPS27, RPS3, RPS5, RPS6, RPS6KA1, RPS6KA4, RPTOR, RRAS, RRAS2, RRBP1, RREB1, RRN3, RRP12, RRP1B, RSF1, RSL1D1, RSRC2, RTKN, RTN4, SACK1G, SACK1H, SACS, SAFB, SAFB2, SAMD11, SAMD4B, SAP30, SAP30BP, SART1, SASH1, SCAF1, SCAND1, SCAP, SCML2, SCRIB, SDAD1, SEC16A, SENP3, SEPTIN9, SERBP1, SET, SETX, SF1, SF3A1, SF3B1, SF3B2, SFSWAP, SGPP1, SH3BP4, SH3BP5L, SH3PXD2A, SH3RF1, SHKBP1, SHROOM1, SHROOM3, SHTN1, SIPA1L1, SIPA1L2, SIPA1L3, SIRT6, SKA3, SKIC2, SLC16A1, SLC19A3, SLC35B2, SLC38A1, SLC3A2, SLC4A1AP, SLC4A2, SLC4A7, SLC9A1, SLF2, SLK, SLX4, SMARCAD1, SMC3, SMCR8, SMG6, SMG9, SMN1, SND1, SNIP1, SNRPA1, SNTB2, SNW1, SNX15, SNX17, SON, SORBS3, SP1, SPAG9, SPAST, SPEN, SPHK2, SPINDOC, SRCAP, SRFBP1, SRPK1, SRPK2, SRPRA, SRRM1, SRRM2, SRRT, SRSF1, SRSF10, SRSF2, SRSF6, SSB, SSH3, SSRP1, STIM1, STK10, STK11IP, STK39, STMN1, STRAP, STRN, STRN3, SUDS3, SUGP2, SUPT6H, SURF6, SUZ12, SVIL, SYNE1, SYNM, SYNPO, SYNPO2, SYNRG, SZRD1, TACC2, TAF12, TAF15, TAF3, TAF4, TANC2, TAOK1, TAOK3, TASOR, TBC1D10B, TBC1D14, TBC1D17, TBC1D2B, TBC1D4, TBC1D5, TBC1D9B, TCF12, TCF20, TCOF1, TEAD3, TEPSIN, TEX2, TFIP11, TFPT, TGOLN2, TGS1, THOC2, THRAP3, TJAP1, TJP2, TKT, TLE3, TLN1, TMEM132A, TMEM238, TMF1, TMPO, TNRC18, TNRC6B, TNS3, TNS4, TOE1, TOM1, TOP2A, TOP2B, TOPORS, TOR1AIP1, TOR4A, TOX4, TP53BP1, TPD52L2, TPT1, TPX2, TRA2A, TRA2B, TRERF1, TRIM16, TRIM33, TRIM47, TRIO, TRIP10, TRIP11, TRIP12, TSC2, TSC22D4, TSLIG2, TTC28, TTC7A, TTK, TUBA1B, TWF1, TXLNA, U2SURP, UBA2, UBAP2L, UBE2O, UBE4B, UBN2, UBR5, UBXN1, UGP2, ULK1, UPF1, URI1, USO1, USP11, USP20, USP32, USP34, USP37, USP43, USP54, USP6NL, USP8, UTP20, UTP3, VAMP3, VAMP4, VAPA, VCL, VDAC2, VPS13B, VPS51, VPS54, WAC, WASHC2A, WASHC2C, WASL, WDHD1, WDR33, WDR44, WDR62, WDR7, WDR77, WEE1, WIPF2, WIPI2, WIZ, WNK1, WRAP53, WWC1, XRCC1, YBX1, YBX3, YJU2B, YLPM1, YTHDC1, YTHDC2, ZBTB21, ZBTB7A, ZC3H11A, ZC3H13, ZC3H14, ZC3H18, ZC3H3, ZC3H4, ZC3HC1, ZCCHC8, ZDHHC5, ZEB1, ZFR, ZKSCAN8, ZMYND8, ZNF106, ZNF148, ZNF185, ZNF217, ZNF219, ZNF280C, ZNF280D, ZNF318, ZNF326, ZNF446, ZNF526, ZNF574, ZNF609, ZNF638, ZNF639, ZNF652, ZNF687, ZNF704, ZNF768, ZNF787, ZNF800, ZNF830, ZRANB2, ZRSR2, ZZEF1, ZZZ3
Column: pnas.2412990122.sd03.xlsx-Fig_S4F-Unnamed_4

Genes (12): GAPDH, IFIT1, IFIT2, IFITM3, IRF9, ISG15, MX1, NFKBIA, PLEKHG3, RIGI, RSAD2, STAT1
Column: pnas.2412990122.sd05.xlsx-qPCR_primers-Unnamed_1

Genes (53): ABCC3, ACIN1, AHNAK, AHNAK2, ANXA2, ARHGAP21, ATG2B, BCL3, CARMIL1, CNOT12, DTX3L, EGFR, EPS15, GIGYF1, HELZ, HSPB1, IFNAR2, KDM2A, KIF4A, KLF10, LIMCH1, LSM14A, MEPCE, MIDEAS, MTDH, MTSS2, MYC, MYO1E, NAV3, NCOA3, NCOA6, NELFE, PDCD4, PLEKHG3, PML, RHBDF2, RPS6, RSL1D1, RTN4, SFN, SLC9A1, SP110, SRSF6, SYNRG, TMEM51, URI1, YWHAB, YWHAE, YWHAG, YWHAH, YWHAQ, YWHAZ, ZNF800
Column: pnas.2412990122.sd05.xlsx-siRNAs-Unnamed_2

Paper: PMC12002234 (part 6 of 6)
